Paper: PMC11252982
Gene lists read by software from the paper's tables and supplementary files (Rummagene). Names were converted to human gene symbols, whatever the organism studied; row order is not kept.

Column: mmc1.xlsx-1725-Supplementary_Data_List_of_selected_Aging-related_genes
Genes (1657): A2M ABCA1 ABCA3 ABCA4 ABCA7 ABCB1 ABCB11 ABCB4 ABCC1 ABCC2 ABCC6 ABCC8 ABCC9 ABCD1 ABCG2 ABL1 ACADVL ACAN ACE ACE2 ACHE ACP1 ACP3 ACP5 ACTA1 ACTB ACTC1 ACTG1 ACVRL1 ADA ADA2 ADAM10 ADAM17 ADAMTS13 ADAMTS9 ADAR ADCY5 ADD1 ADGRV1 ADH1B ADH1C ADIPOQ ADIPOR1 ADM ADORA2A ADRB1 ADRB2 ADRB3 AFF2 AFP AGER AGT AGTR1 AGTR2 AHR AHSG AIF1 AIFM1 AIP AIPL1 AIRE AKR1A1 AKR1B1 AKT1 AKT2 ALAD ALB ALDH18A1 ALDH1A1 ALDH2 ALK ALMS1 ALOX15B ALOX5 ALPL ALPP AMBP AMH ANG ANGPT1 ANGPT2 ANK3 ANKH ANKLE2 ANOS1 ANTXR1 ANXA5 AOPEP APBB1 APC APEX1 APOA1 APOA2 APOA4 APOA5 APOB APOC1 APOC3 APOD APOE APOH APP APPL1 APTX AQP1 AQP4 AR ARG1 ARID1A ARID1B ARMS2 ARSA ARSB ARX ASAH1 ASPM ASXL1 ATG5 ATG7 ATL1 ATM ATN1 ATP1A2 ATP1A3 ATP6V0A2 ATP7A ATP7B ATR ATRIP ATRX ATXN1 ATXN2 ATXN3 ATXN7 AURKA AUTS2 AVP B2M BACE1 BAK1 BAP1 BARD1 BAX BAZ1B BBS1 BBS10 BCHE BCL11A BCL2 BCL2L1 BCL6 BCL7B BCR BDNF BECN1 BEST1 BGLAP BGN BIN1 BIRC5 BLK BLM BMAL1 BMI1 BMP15 BMP2 BMP4 BMP6 BMP7 BMPR1A BMPR2 BNC1 BRAF BRCA1 BRCA2 BRIP1 BSCL2 BSG BTK BTNL2 BUB1B C11orf65 C2 C3 C4A C4B C5 C5AR1 C9 C9orf72 CACNA1A CACNA1C CACNA1H CACNB4 CALB1 CALB2 CALCA CALCR CALR CAMK2A CANT1 CAPN3 CARD14 CASK CASP1 CASP3 CASP8 CASP9 CASR CAT CAV1 CAV3 CBL CBS CCDC8 CCK CCKBR CCL11 CCL2 CCL3 CCL4 CCL5 CCN1 CCN2 CCNA2 CCND1 CCND2 CCNF CCR2 CCR3 CCR5 CCR6 CCR7 CD14 CD24 CD274 CD28 CD34 CD36 CD38 CD4 CD40 CD40LG CD44 CD46 CD55 CD59 CD79A CDC42 CDC6 CDC73 CDH1 CDH2 CDH23 CDH5 CDK1 CDK2 CDK4 CDK5 CDK6 CDKAL1 CDKL5 CDKN1A CDKN1B CDKN1C CDKN2A CDKN2B CDKN3 CDX2 CEACAM5 CEBPA CEL CENPE CEP152 CEP290 CETP CFB CFH CFHR1 CFHR3 CFHR4 CFHR5 CFI CFP CFTR CGA CGB3 CHAT CHCHD2 CHD2 CHD7 CHD8 CHEK2 CHGA CHI3L1 CHM CHMP2B CHRNA1 CHRNA2 CHRNA3 CHRNA4 CHRNA5 CHRNA7 CHRNB2 CIITA CILP CLCN1 CLCN2 CLCNKB CLN3 CLN5 CLN6 CLN8 CLOCK CLU CNGB3 CNP CNR1 CNR2 CNTF CNTNAP2 COCH COG2 COL11A1 COL18A1 COL1A1 COL1A2 COL2A1 COL3A1 COL4A1 COL4A3 COL4A4 COL4A5 COL5A1 COL6A1 COL7A1 COMP COMT COX5A CP CPA6 CPAP CPT2 CR1 CRB1 CREB1 CREBBP CRH CRHR1 CRIPT CRP CRX CRYAA CRYAB CRYGD CS CSF1 CSF1R CSF2 CSF3 CSGALNACT1 CSMD1 CST3 CSTB CTCF CTLA4 CTNNA1 CTNNB1 CTNS CTSB CTSD CTSK CUL7 CX3CR1 CXCL10 CXCL12 CXCL8 CXCR2 CXCR3 CXCR4 CYBA CYCS CYP11A1 CYP11B1 CYP11B2 CYP17A1 CYP19A1 CYP1A1 CYP1A2 CYP1B1 CYP21A2 CYP27A1 CYP27B1 CYP2A6 CYP2B6 CYP2C19 CYP2C8 CYP2C9 CYP2D6 CYP2E1 CYP3A4 CYP3A5 CYP46A1 DAG1 DAO DBH DCC DCN DDC DDIT3 DDOST DDR1 DDX41 DEPDC5 DES DHCR7 DHFR DICER1 DIS3L2 DISC1 DKK1 DLG4 DLK1 DMD DMPK DMXL2 DNAH8 DNAJC13 DNAJC21 DNAJC30 DNAJC5 DNM1L DNM2 DNMT1 DNMT3A DNMT3B DPP4 DPYD DRD1 DRD2 DRD3 DRD4 DRD5 DSP DSPP DUSP6 DVL1 DYNC1H1 DYRK1A DYSF ECE1 EDN1 EDN3 EDNRA EDNRB EED EFEMP1 EFHC1 EFL1 EGF EGFR EGR1 EGR2 EHMT1 EHMT2 EIF2AK3 EIF2B2 EIF2B4 EIF2B5 EIF4E ELAC2 ELANE ELAVL1 ELN ELOVL4 ENG ENO2 ENPP1 EP300 EPCAM EPHA2 EPHX1 EPHX2 EPM2A EPO ERBB2 ERBB3 ERBB4 ERCC1 ERCC2 ERCC3 ERCC4 ERCC5 ERCC6 ERCC8 ERG ESR1 ESR2 ETV6 EWSR1 EXO1 EXOSC2 EXT1 EXT2 EYA1 EYS EZH2 EZR F10 F13A1 F2 F2R F2RL1 F3 F5 F7 F8 F9 FAAH FABP2 FABP3 FABP4 FADS1 FAN1 FANCA FANCC FANCD2 FANCI FANCM FAS FASLG FBLN5 FBN1 FBN2 FCGR2A FCGR3A FEN1 FGA FGB FGF2 FGF23 FGF8 FGFR1 FGFR2 FGFR3 FGG FH FHIT FIG4 FKBP5 FKRP FKTN FLCN FLG FLNA FLNB FLT1 FLT3 FLT4 FMR1 FN1 FNDC5 FOLH1 FOS FOXA2 FOXC1 FOXG1 FOXL2 FOXM1 FOXN1 FOXO1 FOXO3 FOXP1 FOXP2 FOXP3 FSCN2 FSHB FSHR FST FTL FTO FUCA1 FUS FXN G6PC1 G6PD GAA GABBR2 GABRA1 GABRB3 GABRD GABRG2 GAD1 GAD2 GAL GALC GALK1 GALNS GALT GAMT GAP43 GAPDH GARS1 GAST GATA1 GATA2 GATA3 GATA4 GATA6 GBA1 GBE1 GC GCG GCH1 GCK GCKR GCLC GDF11 GDF15 GDF5 GDNF GFAP GFRA1 GGT1 GH1 GHR GHRH GHRHR GHRL GHSR GJA1 GJA5 GJB1 GJB2 GK GLA GLB1 GLI1 GLI2 GLI3 GLO1 GLS GLUD2 GLUL GMNN GNA11 GNAS GNB1 GNB3 GNPTAB GNRH1 GNRHR GNS GORAB GP1BA GPC3 GPHN GPT GPX1 GPX4 GRIA1 GRIA2 GRIK2 GRIN1 GRIN2A GRIN2B GRM7 GRN GSK3B GSN GSR GSTA1 GSTM1 GSTM3 GSTO1 GSTO2 GSTP1 GSTT1 GTF2H5 GTF2I GUCY2D GUSB H2AC18 HADHA HAMP HAVCR2 HBA1 HBA2 HBB HBG2 HCN1 HCN2 HCN4 HCRT HDAC4 HELLS HERC2 HEXA HEXB HFE HGF HGSNAT HHEX HIF1A HJV HLA-A HLA-B HLA-C HLA-DPB1 HLA-DQA1 HLA-DQB1 HLA-DRB1 HLA-G HMCN1 HMGA1 HMGA2 HMGB1 HMGCR HMOX1 HNF1A HNF1B HNF4A HNRNPA1 HOXB13 HP HPRT1 HRAS HSD11B1 HSD11B2 HSD17B10 HSD17B4 HSP90AA1 HSPA1A HSPA4 HSPA5 HSPA8 HSPA9 HSPB1 HSPD1 HSPG2 HTR1A HTR1B HTR2A HTR2C HTR3A HTRA1 HTRA2 HTT HUWE1 IAPP IBSP ICAM1 IDE IDH1 IDH2 IDO1 IDS IDUA IFI27 IFIH1 IFITM5 IFNA1 IFNA2 IFNB1 IFNG IFNGR1 IFT172 IGF1 IGF1R IGF2 IGF2BP2 IGF2R IGFALS IGFBP1 IGFBP2 IGFBP3 IGFBP4 IGFBP5 IGHMBP2 IKZF1 IL10 IL11 IL12A IL12B IL13 IL15 IL17A IL18 IL1A IL1B IL1R1 IL1RAPL2 IL1RN IL2 IL21 IL23A IL23R IL2RA IL2RB IL3 IL33 IL4 IL4R IL5 IL6 IL6R IL6ST IL7 IL7R IMPG1 IMPG2 INHA INHBA INHBB INS INS-IGF2 INSR INVS IQCB1 IREB2 IRF1 IRF6 IRS1 IRS2 ITGA2 ITGA2B ITGA6 ITGAL ITGAM ITGB1 ITGB2 ITGB3 ITGB4 ITPA ITPR1 JAG1 JAK2 JAZF1 JUN KANSL1 KCNA1 KCNE1 KCNE2 KCNH2 KCNJ1 KCNJ11 KCNJ2 KCNJ5 KCNJ6 KCNJ8 KCNMA1 KCNQ1 KCNQ2 KCNQ3 KCNT1 KCTD7 KDM4C KDR KISS1 KISS1R KIT KITLG KL KLF11 KLF4 KLK3 KMT2A KNG1 KRAS KRT1 KRT10 KRT14 KRT18 KRT19 KRT20 KRT5 KRT7 L1CAM LACTB LAMA2 LAMA3 LAMB2 LAMB3 LAMC2 LAMP2 LBR LCAT LCN2 LDLR LEP LEPR LGALS1 LGALS3 LGR4 LHB LHCGR LHX4 LIF LIG4 LIMK1 LIN28B LIPA LIPC LIPE LMNA LMNB1 LMX1B LONP1 LOX LOXL1 LPA LPL LRAT LRP1 LRP2 LRP5 LRRC56 LRRK2 LSM11 LTA LTBP3 LTBP4 LTF LZTR1 MADD MAF MAGEL2 MAOA MAOB MAP1B MAP2 MAP2K1 MAP3K1 MAPK1 MAPK10 MAPK14 MAPK3 MAPK8 MAPT MB MBD5 MBL2 MBP MC1R MC2R MC4R MCL1 MCM7 MCM8 MCM9 MCPH1 MDM2 MECP2 MED12 MEF2C MEFV MEN1 MERTK MET MFN2 MFSD2A MFSD8 MGMT MGP MICA MIF MIP MITF MKI67 MKRN3 MLH1 MLH3 MLXIPL MME MMP1 MMP12 MMP13 MMP14 MMP2 MMP3 MMP7 MMP8 MMP9 MPL MPO MPZ MRE11 MS4A1 MSH2 MSH3 MSH6 MSR1 MSTN MSX1 MT-ATP6 MT-CO1 MT-CO2 MT-CYB MT-ND1 MT-ND2 MT-ND3 MT-ND4 MT-ND5 MT-ND6 MTHFR MTNR1B MTOR MTR MTRR MTTP MUC1 MUC16 MUC2 MUC5AC MUTYH MVK MYB MYBPC3 MYC MYCN MYD88 MYH11 MYH6 MYH7 MYH9 MYL2 MYO7A MYOC MYOD1 NAA10 NAGA NAGLU NAIP NAMPT NAT1 NAT2 NBN NCAM1 NCF1 NCSTN NDN NDRG1 NDUFS2 NDUFS4 NDUFV1 NEFL NES NEU1 NEUROD1 NEXMIF NF1 NF2 NFE2L2 NFIX NFKB1 NFKB2 NFKBIA NGF NGFR NKX2-1 NKX2-5 NLRP3 NME1 NOD2 NOG NOS1 NOS2 NOS3 NOTCH1 NOTCH2 NOTCH3 NPC1 NPC2 NPHP1 NPHP3 NPHP4 NPHS1 NPHS2 NPM1 NPPA NPPB NPY NQO1 NR1H2 NR1H4 NR1I2 NR2C2 NR3C1 NR3C2 NR4A2 NR5A1 NRAS NRG1 NRL NRP1 NRXN1 NSD1 NSD2 NSUN2 NTF3 NTRK1 NTRK2 NTS OBSL1 OCA2 ODC1 OGG1 OLR1 OPA1 OPRM1 OPTN OR2AG1 OR2AG2 ORC4 OTC OTOF OTX2 OXT OXTR P2RX7 P2RY12 PABPN1 PAFAH1B1 PAH PALB2 PAPPA PARK7 PARN PARP1 PAX2 PAX4 PAX5 PAX6 PBX1 PCDH15 PCDH19 PCNA PCNT PCSK1 PCSK9 PDCD1 PDE4D PDE5A PDE6B PDGFB PDGFRA PDGFRB PDHA1 PDPN PDX1 PDYN PECAM1 PEPD PER2 PER3 PEX1 PEX5 PEX6 PGBD3 PGF PGR PHB1 PHOX2B PICALM PIEZO2 PIGA PIGT PIK3C2A PIK3CA PIK3CG PIK3R1 PIN1 PINK1 PITX2 PKD1 PKD2 PKHD1 PKP2 PLA2G6 PLA2G7 PLAG1 PLAT PLAU PLAUR PLCB1 PLEKHA1 PLG PLK1 PLN PLOD1 PLP1 PMM2 PMP22 PMS1 PMS2 PNKP PNPLA3 PNPLA6 POC1A POLB POLD1 POLE POLG POLH POLR3A POMC PON1 PON2 POR POSTN POT1 POU1F1 POU5F1 PPARA PPARD PPARG PPARGC1A PPM1D PPP1CB PPT1 PRF1 PRICKLE1 PRKAG2 PRKAR1A PRKCA PRKCSH PRKDC PRKG1 PRKG2 PRKN PRL PRLR PRNP PROC PROKR2 PROM1 PROP1 PROS1 PRPF31 PRPH2 PRRT2 PRSS1 PRTN3 PSAP PSEN1 PSEN2 PSMB8 PTCH1 PTEN PTGDS PTGS1 PTGS2 PTH PTH1R PTHLH PTK2 PTK2B PTPN1 PTPN11 PTPN22 PTPRC PTS PTX3 PVALB PYCR1 PYY QDPR RAB39B RAC1 RAD50 RAD51 RAD51B RAD51C RAD51D RAD52 RAD54L RAF1 RAI1 RAPSN RARA RARB RASSF1 RAX2 RB1 RBBP8 RBFOX1 RBP3 RBP4 RDH12 RDH5 RECQL4 RELA RELN REN REST RET RETN RFC1 RFC2 RGN RGS4 RHO RHOA RIT1 RLBP1 RNASE3 RNASEH2A RNASEH2B RNASEH2C RNASEL ROM1 ROR2 RORA ROS1 RP1L1 RPA1 RPE65 RPGR RPL10 RPS27A RPS6KA3 RPS6KB1 RPSA RRAS2 RRM2B RS1 RTEL1 RTL1 RUNX1 RUNX2 RUNX3 RXRA RYR1 RYR2 S100A1 S100A8 S100A9 S100B SAG SALL1 SALL4 SAMHD1 SATB2 SBDS SCARB1 SCARB2 SCGB1A1 SCN10A SCN1A SCN1B SCN2A SCN4A SCN5A SCN8A SCN9A SCNN1A SCNN1B SCO2 SCT SDHA SDHB SDHC SDHD SECISBP2 SELE SELL SELP SEMA3A SERPINA1 SERPINA3 SERPINB2 SERPINC1 SERPINE1 SERPINF1 SERPING1 SERPINH1 SETBP1 SETD2 SETX SF3B1 SFTPB SFTPD SGCB SGCD SGCE SGSH SHBG SHC1 SHH SHOC2 SHOX SIGMAR1 SIN3A SIRT1 SIRT3 SIRT6 SKIC2 SLC11A1 SLC12A3 SLC12A5 SLC17A5 SLC18A2 SLC19A1 SLC1A2 SLC1A3 SLC25A13 SLC25A24 SLC25A4 SLC26A2 SLC26A4 SLC2A1 SLC2A10 SLC2A2 SLC2A4 SLC30A8 SLC40A1 SLC6A1 SLC6A2 SLC6A3 SLC6A4 SLCO1B1 SLPI SMAD2 SMAD3 SMAD4 SMAD7 SMARCA2 SMARCA4 SMARCAL1 SMARCB1 SMARCE1 SMC1A SMN1 SMN2 SMO SMPD1 SNAP25 SNCA SNCAIP SNCB SNRPN SOCS1 SOCS3 SOD1 SOD2 SOD3 SORL1 SOS1 SOST SOX10 SOX2 SOX9 SP1 SPARC SPAST SPATA7 SPG11 SPG7 SPINK1 SPP1 SPR SPRTN SPTAN1 SPTBN1 SQSTM1 SRC SRCAP SRD5A1 SRD5A2 SREBF1 SST SSTR2 ST14 ST3GAL3 STAR STAT1 STAT3 STAT4 STAT5A STAT5B STK11 STN1 STS STUB1 STX1A STX1B STXBP1 SUFU SULT1A1 SUOX SURF1 SYK SYNE1 SYNJ1 SYP SYT1 TAC3 TACR3 TARDBP TBC1D24 TBK1 TBL1XR1 TBP TBX1 TBX4 TCF4 TCF7L2 TEK TERF1 TERF2 TERT TET2 TF TFAM TFAP2A TFF1 TFR2 TFRC TG TGFA TGFB1 TGFB2 TGFB3 TGFBI TGFBR1 TGFBR2 TGIF1 TGM1 TGM2 TH THAP1 THBD THBS1 THPO THRA THRB TIMP1 TIMP2 TIMP3 TJP1 TKT TLR1 TLR2 TLR3 TLR4 TLR5 TLR7 TLR9 TMCO1 TMEM106B TMEM38B TNC TNF TNFRSF10A TNFRSF11A TNFRSF11B TNFRSF1A TNFRSF1B TNFSF10 TNFSF11 TNFSF13B TNNI3 TNNT2 TOMM40 TONSL TOP1 TOP2A TOR1A TP53 TP63 TP73 TPH1 TPH2 TPI1 TPM1 TPMT TPO TPP1 TREM2 TREX1 TRHR TRPS1 TRPV4 TSC1 TSC2 TSHR TSPO TTC21B TTN TTR TUBA1A TWIST1 TWNK TXN TYMP TYMS TYR TYROBP U2AF1 UBE3A UCHL1 UCP1 UCP2 UCP3 UGT1A1 UGT2B7 UMOD USH1C USH2A VCAM1 VCAN VCP VDR VEGFA VEGFB VEGFC VEGFD VHL VIM VIP VKORC1 VLDLR VPS13B VPS13C VRK1 VSX2 VTN VWF WDR4 WFS1 WNT1 WNT5A WRAP53 WRN WT1 WWOX XDH XIAP XK XPA XPC XRCC1 XRCC2 XRCC3 XRCC4 XRCC5 XRCC6 XYLT1 YAP1 YY1 ZAP70 ZBTB16 ZEB1 ZEB2 ZFP57 ZMPSTE24 ZNF335

Column: mmc3.docx-2-Gene_Symbol
Genes (7): BMP15 CD79A CDKN3 CDX2 COL1A1 DKK1 GRIK2
